Paper: PMC8144428
Source: Rummagene, which extracts columns of genes from supplementary tables. Genes are given as human symbols even where the study used another organism, and not in the table's order.

Column: 41598_2021_90184_MOESM1_ESM.docx-2-Gene
Caption: germline FLCN mutations. The FLCN mutations of BHDS patients are summarized in Supplementary Table **S1**  Supplementary Informations
Genes (5): CALB2, GAPDH, KRT5, VIM, WT1

Column: 41598_2021_90184_MOESM1_ESM.docx-3-Gene
Caption: germline FLCN mutations. The FLCN mutations of BHDS patients are summarized in Supplementary Table **S1**  Supplementary Informations
Genes (7): CDH1, DSG2, FLCN, GAPDH, OCLN, PKP4, TJP1
